Gene lists read by software from the paper's tables and supplementary files (Rummagene). Names were converted to human gene symbols, whatever the organism studied; row order is not kept.

Genes (343): ABCC8, ACY3, ADAM18, ADAM19, ADAMTS13, ADGRE1, ADGRE3, AFM, AGTR2, ALAS2, ALDH1A3, ALOX15, ALOX5AP, ALOXE3, ANKRD7, ANLN, ANO5, ANXA13, APOBEC3B, APOBR, APOC4, ASB10, ASGR2, ATP4B, ATP6V1B1, AURKB, BANF2, BEND7, BTRC, C11orf87, C19orf47, CA9, CADM2, CALCA, CALCB, CAMK2N2, CAPZA3, CCDC74A, CCL13, CCL18, CCL23, CCL8, CCN4, CCNA1, CCR3, CD300LF, CD33, CDH22, CDH26, CDHR5, CDKL5, CEACAM3, CHAD, CHRM3, CHRNA4, CHST1, CLC, CLDN19, CLEC4G, CLNK, CLUL1, COL22A1, COLEC11, COX6B2, CPA3, CRYBA4, CT83, CTXND1, CYLC2, CYP3A5, CYP4A11, CYSLTR1, DBF4B, DCAKD, DDX4, DHRS7C, DNASE1L2, DYNC1I1, EBF2, EBP, EDAR, EFNA2, EMILIN1, ENPP6, ERVH48-1, ESCO2, F13A1, FAM228A, FAM53A, FCAMR, FCGR2A, FFAR4, FGF16, FGFBP2, FGFR2, FGG, FREM3, FSD2, FSTL5, FZD9, GABRA3, GABRQ, GAL3ST2, GARIN5B, GC, GCC1, GLYATL1, GOLGA6A, GPR17, GPR32, GRIA1, GRIA4, GRIK3, GRM3, GSTM5, GTPBP2, H1-4, H2AC15, H2BC21, H3-4, H4C2, HAO1, HAPLN2, HBEGF, HDC, HES4, HORMAD1, HORMAD2, HOXA1, HOXA11, HPGDS, HRG, HSF2BP, HTR6, HYAL4, ICAM1, ID2, IGFBP3, IGSF11, IL12RB2, IL17RC, IL23R, IL2RA, IL9, INF2, IRX4, IRX5, ISX, ITGA2B, KANSL1, KCNA4, KCNB1, KCNV1, KIAA1549L, KIAA1614, KIF23, KIF24, KIR2DS1, KIR3DL1, KIRREL3, KLHL34, KLK4, KRT1, KRT33B, KRT38, KRT81, KRTAP17-1, LCE2B, LGALS12, LOXL3, LRFN2, LRP5, LSS, MAGEA12, MAGEA4, MFAP5, MGAT4C, MLIP, MMP11, MMP8, MNDA, MORC1, MPZ, MRC1, MRGPRX4, MS4A2, MS4A3, MYBPC1, MYH6, MYO3B, NAB2, NAT16, NCF1, NCF2, NEURL3, NFS1, NLRP12, NLRP13, NPFFR2, NPNT, NPY4R, OLIG2, OR10C1, OR10J1, OR11A1, OR1C1, OR2B2, OR2F1, OR2H2, OR3A1, OR5V1, OR7A10, OR8G1, OSBPL7, OVOL1, P4HA3, PAH, PAPOLB, PAPPA, PCDH11X, PCDH15, PCDHB12, PCDHGA10, PCDHGC3, PCK1, PDZD7, PEX5L, PGCKA1, PIGZ, PIK3CD, PIK3R6, PLA2G3, PLAUR, PMP2, POPDC1, POSTN, POU5F2, POU6F2, PPP1R17, PRIMA1, PRM1, PROX2, PRPH, PRR16, PRR20A, PRSS27, PSG4, PSTPIP1, PTAFR, PTGDR2, PTGS1, PTHLH, PXDN, RAP1GAP2, RAPSN, RASA3, RASGEF1C, RAX2, RENBP, RGMB, RGS13, RGS18, RGS4, RHCE, RHEX, RNASE3, ROPN1B, RPS6KA4, RTP5, SERPINA6, SERPINE1, SH2D3C, SH2D6, SH3BGR, SHISA7, SHISA8, SIAH3, SIGLEC10, SIGLEC11, SIGLEC6, SIGLEC8, SIRPB1, SLC25A48, SLC30A8, SLC44A5, SLC9A9, SLCO6A1, SMCO1, SMIM1, SMPX, SNAI3, SORCS1, SORCS3, SP7, SPATA16, SPC24, SPP2, SRGN, SSTR4, STAB1, STKLD1, STMN3, STXBP5L, SV2C, SYNGAP1, SYT7, TAS1R1, TAS1R2, TAS2R9, TBC1D16, TBR1, TESPA1, THAP3, TIE1, TMEM204, TMEM217, TMEM255A, TMEM37, TMEM63C, TNR, TRIM3, TRIM54, TRPC6, TRPM1, TRPM6, TRPV5, TSGA13, TSPYL6, UGT2B17, USP36, VENTX, VN1R3, VRTN, VSTM1, WFIKKN2, WIF1, WSCD2, XKR4, ZC3H12B, ZG16, ZNF556, ZNF787, ZSWIM8
Column: medi-103-e40624-s002.xlsx-DEG-Gene

Genes (236): ABCC1, ACADSB, ACO1, ACSF2, ACSL1, ACSL4, ACVR1B, ADAM23, AEBP2, AGPAT3, AGPS, ALOX12, ALOX12B, ALOX15, ALOX15B, ALOX5, ALOXE3, AMN, ANO6, AQP3, AQP5, AQP8, ATF3, ATF4, ATG13, ATG16L1, ATG3, ATG4D, ATG5, ATG7, ATM, ATP5MC3, BACH1, BAP1, BECN1, BID, BRD7, BRPF1, CARS1, CCDC6, CD82, CDCA3, CDKN2A, CDO1, CFL1, CGAS, CHAC1, CHP1, CIRBP, CLTRN, COX4I2, CPEB1, CS, CTSB, CYB5R1, CYBB, CYGB, CYP4F8, DCAF7, DDR2, DLD, DNAJB6, DPEP1, DPP4, DUOX1, DUOX2, EGFR, EGLN2, EGR1, ELAVL1, ELOVL5, EMC2, EPAS1, FADS1, FADS2, FAR1, FBXW7, FLT3, FOXO4, G6PD, GABARAPL1, GABARAPL2, GJA1, GLS2, GOT1, GPAT4, GRIA3, GSK3B, GSTZ1, HDDC3, HIF1A, HILPDA, HMGB1, HMOX1, HRAS, IDH1, IDO1, IFNA1, IFNA10, IFNA13, IFNA14, IFNA16, IFNA17, IFNA2, IFNA21, IFNA4, IFNA5, IFNA6, IFNA7, IFNA8, IFNG, IL1B, IL6, INTS2, IREB2, KDM5A, KDM5C, KDM6B, KEAP1, KLF2, KMT2D, KRAS, LCE2C, LGMN, LIFR, LIG3, LONP1, LPCAT3, LPIN1, LYRM1, MAP1LC3A, MAP3K11, MAP3K14, MAPK1, MAPK14, MAPK3, MAPK8, MAPK9, MDM2, MDM4, METTL14, MFN2, MIB1, MIB2, MICU1, MIOX, MLLT1, MMD, MTCH1, MTDH, MYB, MYCN, NCOA4, NDRG1, NOX1, NOX3, NOX4, NOX5, NR1D1, NR1D2, NRAS, OSBPL9, PANX1, PAQR3, PEBP1, PEX10, PEX12, PEX2, PEX3, PEX6, PGD, PGRMC1, PHF21A, PHKG2, PIEZO1, PIK3CA, POM121L12, POR, PPARG, PRKAA1, PRKAA2, PRKCA, PTEN, PTPN6, QSOX1, RPL8, SAT1, SCP2, SELENOI, SIRT1, SIRT3, SLC11A2, SLC1A5, SLC25A28, SLC38A1, SLC39A14, SLC39A7, SLC7A11, SMAD7, SMG9, SMPD1, SNCA, SNX4, SNX5, SOCS1, STING1, TAFAZZIN, TBK1, TF, TFR2, TFRC, TGFB1, TGFBR1, TIMM9, TIMP1, TLR4, TNFAIP3, TOR2A, TP53, TRIM21, TRIM26, TRIM46, TSC1, TTPA, ULK1, ULK2, USP11, USP7, VDAC2, WIPI1, WIPI2, WWTR1, YAP1, YTHDC2, YY1AP1, ZEB1
Column: medi-103-e40624-s002.xlsx-Ferroptosis-Ferroptosis

Genes (46): ADCY8, ADGRE1, ALDH1A3, ALOX15, BSND, CADM2, CCL26, CCR3, CD1B, CD1C, CD1E, CDH26, CDHR5, CLC, COL6A5, CRIPTO, CST1, CST4, DCAF12L1, DPYS, FETUB, FSD2, GSG1, IL31RA, KIRREL3, KRTAP13-1, KYAT1, MAG, NAT2, OAF, PADI4, PIGZ, PKDREJ, PNPLA7, POSTN, PRSS33, PSD2, RASGEF1C, RHCE, SCGB1D1, SHISA8, SIGLEC8, SSTR4, TMSB15A, VSTM1, XAGE3
Column: medi-103-e40624-s002.xlsx-WGCNA-Gene

Paper: PMC11608670
